Gene lists read by software from the paper's tables and supplementary files (Rummagene). Names were converted to human gene symbols, whatever the organism studied; row order is not kept.

Genes (6): C3, C7, C2, C5, C4A, C6
Column: foods-13-02536.nxml-Table_1-Bracts

Paper: PMC11354160
